Paper: PMC12575936
Gene lists read by software from the paper's tables and supplementary files (Rummagene). Names were converted to human gene symbols, whatever the organism studied; row order is not kept.

Column: sj-docx-1-tej-10.1177_20417314251351011.docx-6-Gene
Genes (5): ZBP1 NLRP12 AIM2 RIPK1 ZDHHC5
